Source: Rummagene, which extracts columns of genes from supplementary tables. Genes are given as human symbols even where the study used another organism, and not in the table's order.

Genes (100): FBXO11, APOL1, SEC61A1, WDFY3, LACTB, VPS33A, CCDC88B, ABCE1, THAP3, FCRL1, ST8SIA2, GTF3C1, CEBPA, BCL2L13, TOPAZ1, VMA22, ELOVL5, OPA3, POMT2, NPY4R, CEACAM4, TLE4, ODAD2, WDR62, PREX2, ARPC3, CCDC9B, CTR9, SETD1B, POT1, GRIN2D, TAS1R1, ACTR2, APOL4, U2AF2, CEBPB, TDO2, RHO, APOL3, SERPINB3, RPS23, TMEM220, SOCS5, NPY4R2, CYFIP1, PREX1, SNX24, TSC22D2, MTMR9, DCLRE1A, ABHD17A, WASF2, METTL16, ATP6V0B, ABI1, U2AF1, OR10K1, SLC2A12, SF3B2, LYG2, CDK9, PDCD1, HAVCR2, ACTR3, TRAF3, PRL, SPTY2D1, PIAS1, ATP1B3, ISY1, VPS52, ZBTB46, SHLD1, DENND3, FBXW2, APOL2, TAS2R16, NCKAP1L, TMEM98, COMMD4, NFKBIA, MGAT1, RTL8A, FBXW12, VARS1, GIMAP4, HNRNPK, DYRK1A, ALPK1, ARPC4, TMEM200A, KPNA6, KATNBL1, RAC1, TREM2, PRAMEF6, WNK1, FIZ1, UROD, SH3GLB1
Column: 41467_2022_35604_MOESM9_ESM.xlsx-S6_Comparing_screens-Unnamed_2
Caption: screens in non-mammalian cells or using other substrates (Supplementary Fig. 2 and Supplementary Data **6**)  Supplementary Data 6

Genes (84): RARRES2, FJX1, DOCK2, RAX2, NKD2, TMEM11, PYURF, NAA15, ABHD14B, MRPS18A, FIS1, MEP1A, SARNP, SGMS1, TIMM17A, CDKL1, CDKN2C, ZNF699, SUN1, YPEL5, RAC1, SULT1C2, JUN, DUS3L, TRNP1, ARPC4, BRK1, FKBP5, CREBBP, ABI1, AHSA1, JUNB, RNF187, ELOVL1, GJA3, ALKBH2, RBM4B, KCTD13, MRPL2, BASP1, GORASP1, PRKD2, IKBIP, RAB13, TP53, RAD51AP1, FBXW12, RNF38, TIMM13, ICE2, MAPK1, HSBP1L1, NCKAP1L, GADD45B, CYFIP1, CYBB, NPRL2, ZNF503, PRKCD, FEZF2, PAOX, CYS1, MAP3K4, LCE1F, YOD1, TRIM48, PKN3, LENEP, PRKCB, ELOVL5, GSTT2B, MTDH, AK2, TRIM41, PIK3R6, H1-4, PALM2AKAP2, FBXO11, ZNF22, TCP1, ERP44, CKAP4, ECHDC3, MOBP
Column: 41467_2022_35604_MOESM9_ESM.xlsx-S6_Comparing_screens-Unnamed_3
Caption: screens in non-mammalian cells or using other substrates (Supplementary Fig. 2 and Supplementary Data **6**)  Supplementary Data 6

Genes (97): SKA1, SUCNR1, DOCK2, PHF6, PRKCB, SNRNP25, EZH1, BRAP, DEPDC5, ABI1, ITFG2, NPRL2, NCKAP1L, RAC1, TECPR2, EIF5B, SPAM1, PRKRA, SASH3, FBXO11, SFPQ, CHMP3, ATAD1, SHOC2, SGMS1, DNAH5, MAF1, PRKD2, STEAP3, ERG, PLEK, LBX1, HACD2, PRKCD, HNRNPF, KDM1B, RPS6KA3, BIN2, RAF1, GRPEL1, ELF4, NPRL3, ARAF, YPEL5, RIT1, SETD1B, MESD, JUNB, WDR3, CERS2, THRAP3, ITIH1, CTSE, TRIM48, MAPK1, RNF133, USP46, ELOVL1, FRG2C, RC3H1, E2F8, SZT2, MORF4L2, BRK1, ERP44, OR1S1, BRD2, SRM, TENT4B, ZBTB1, KATNA1, KPTN, ARGLU1, AHSA1, TCEANC, STT3B, NHLRC2, LRRC8A, CARM1, TLN1, MDN1, EHD3, SAMD7, ARPC4-TTLL3, AMBRA1, DYRK1A, KLF16, WASF2, CREBBP, PIK3R5, MUL1, SND1, CCDC6, ARL4A, CYFIP1, FERMT3, MAPK14
Column: 41467_2022_35604_MOESM9_ESM.xlsx-S6_Comparing_screens-Unnamed_4
Caption: screens in non-mammalian cells or using other substrates (Supplementary Fig. 2 and Supplementary Data **6**)  Supplementary Data 6

Genes (94): AFF2, MYO9B, GAPDH, COQ10B, PPP6R1, SPRED2, RIC1, TNPO1, CHIC2, XPR1, WDR81, PTPN7, ABI1, RAX, GFI1, TVP23C-CDRT4, PAXBP1, SLC38A2, LZTR1, KCTD5, SBDS, COPS9, PDHA1, USE1, UNC50, PTPRC, CCNH, RAB10, NEDD8, NF1, RPS6KA1, FBXW12, CCNF, TM2D1, TLE3, FURIN, NHLRC2, NUDCD2, OTUB1, ZMYND8, JKAMP, MIDN, NAPG, FTO, PRPH2, TBL1XR1, SYS1, BLTP1, TMEM203, AMBRA1, BCL11A, CHMP6, SNRK, SRRD, PPME1, ELAVL1, VPS54, MCM3, NCOR1, DOT1L, LDLR, SAP130, LCMT1, XPO6, CYFIP1, NIP7, ELAVL3, WASF2, RPL28, STUB1, KIF11, PCNX1, GTPBP3, TBC1D10B, CEBPE, JMJD6, ABT1, ZC3HC1, KAT6A, ANAPC2, UBE2D3, CD93, TM2D3, EWSR1, WAS, MTA2, NSMCE2, TM2D2, TUSC1, REG1A, ARFRP1, PRELID1, NCKAP1L, BRK1
Column: 41467_2022_35604_MOESM9_ESM.xlsx-S6_Comparing_screens-Unnamed_5
Caption: screens in non-mammalian cells or using other substrates (Supplementary Fig. 2 and Supplementary Data **6**)  Supplementary Data 6

Genes (96): ARFRP1, NCKAP1L, UBE2D3, SERP1, AMBRA1, ARPC2, TM2D2, PPP6R1, FERMT2, CHMP5, ARF1, TM2D1, HSP90B1, ARPC4-TTLL3, ARPC3, ACTB, SPTSSA, BRD7, TIMMDC1, LCMT1, UBE2A, LAMTOR3, LAMTOR2, DHTKD1, NHLRC2, RRAGA, NUDCD2, NGLY1, CYFIP1, ELMO2, LAMTOR4, JKAMP, MYBPC2, SAP130, ACTR2, PCNX1, NOC2L, TMEM60, MAB21L3, COX20, APRT, AUP1, PPP2R1A, CERS2, GPS2, HAUS7, RPL28, FLCN, BRK1, MAFA, PIK3R5, ARPC4, NAA38, BASP1, STUB1, DAXX, FAM90A1, ARF6, TCERG1, RAC1, C1GALT1C1, COXFA4, STT3A, CD93, NARS2, TFEB, TDRD3, TMEM208, H2BC11, H2AC12, ACTR3, USF1, LLPH, DOCK2, TM2D3, CCER1, SASH3, WAPL, CCNF, FNIP2, WAS, SPTLC1, TPRKB, HOXD13, PPME1, SNRK, TLN1, CAPN9, MESD, WASF2, MYO9B, RIC1, SERBP1, WDR81, NFE2L2, ABI1
Column: 41467_2022_35604_MOESM9_ESM.xlsx-S6_Comparing_screens-Unnamed_6
Caption: screens in non-mammalian cells or using other substrates (Supplementary Fig. 2 and Supplementary Data **6**)  Supplementary Data 6

Genes (95): ELAVL1, ANLN, PPP2R2A, ARF4, VPS11, PA2G4, COX8A, RPL28, PCNX1, CD93, CCM2, CSNK2A2, RASA2, RAB1A, LCMT1, TBCB, HNRNPA2B1, TMEM167A, ARPC4-TTLL3, ANAPC10, PDHB, AKT2, COX6B1, KAT7, NUDCD2, ZFR, CAB39, UBE2L3, ZMYND8, MYO9B, WDR7, CCNF, TMEM203, ACTR3, STAM, GFM1, XPR1, HSPA13, MTA2, ZFX, TM2D1, ACTR2, RPRD2, CUL3, LAMTOR2, RFC3, GATB, MYC, STK11, KAT6A, NHLRC2, FLI1, STUB1, ZNG1F, H2AC19, NSMCE1, RPS6KA1, TNFAIP3, CAND1, PPME1, ACKR4, MLLT1, WDR36, KCTD5, PEPD, CDC42, ARPC3, ARPC2, ZC3HC1, CDC73, SLC25A51, NCKAP1L, BRD9, LZTR1, GDF1, RSRC2, CHD2, CYFIP1, UBE2D3, NPEPPS, TLE3, TFEB, PTPN7, AAGAB, ZGLP1, TM2D3, HSD17B12, UBE2K, DRC11, TM2D2, ABI1, DDA1, LBX1, AFF2, CHIC2
Column: 41467_2022_35604_MOESM9_ESM.xlsx-S6_Comparing_screens-Unnamed_7
Caption: screens in non-mammalian cells or using other substrates (Supplementary Fig. 2 and Supplementary Data **6**)  Supplementary Data 6

Genes (96): USP34, FMO5, ARPC3, RAX, KDM2A, PDCL, PDHA1, KLK14, CDK11A, TRAPPC2L, TOR1B, ACAD8, BLTP1, PKN1, GOLGA8S, APBB3, PIK3R5, HECTD1, KLF6, C1GALT1C1, JAK1, SRRT, BASP1, PACS2, PITRM1, GNAI2, ARPC5, BRAP, LAMTOR2, ARPC2, MTHFD1, ARPC4, NHLRC2, RPL21, LAMTOR4, TRAF2, RRAGA, PGAM1, PPP2R2A, EWSR1, SF3B1, ZFAND4, VPS4B, MAPK1, FADD, PPIAL4D, ATP23, WDR81, HRC, BIN2, ELOVL1, DDX28, MYO9B, ACTR3, EHD1, SASH3, TM2D2, SFTPA1, MRPL18, CYFIP1, DNAJB4, CSTF3, CDC50A, SEC23B, DOCK2, ABI1, CREBBP, OTUD5, AKT1, UBE2D3, ACTR2, CASP9, WASF2, LCMT1, AMBRA1, TM2D1, NCKAP1L, CSTF2, ATAD2, WSB1, PROCA1, RAC1, BCL6, RPSA, BRK1, CERS2, BRD2, SPPL3, KIDINS220, ARPC4-TTLL3, CDC42, PTDSS1, USP17L2, XPR1, ZCCHC7, AIP
Column: 41467_2022_35604_MOESM9_ESM.xlsx-S6_Comparing_screens-Unnamed_8
Caption: screens in non-mammalian cells or using other substrates (Supplementary Fig. 2 and Supplementary Data **6**)  Supplementary Data 6

Genes (94): PPP1CC, ERP44, TLN1, SHOC2, FADD, LARP4, BCL6, BRAP, FOXJ3, IRF8, GNAI2, MAP2K3, KRAS, FBXO11, CSF2RA, LRRC8A, FLCN, BSG, MYD88, GADD45B, DEPDC5, ACTR5, STIP1, RPS6KA3, UTP15, SPPL3, JAK1, GAB1, RREB1, MEF2D, TRAPPC2L, CBLC, ARPC2, FERMT3, STT3B, AHR, PIK3R5, AIP, PLEK, MAPK1, TECR, APEH, TRAF6, RRAGA, DAZAP1, RAB7A, UBL5, AHSA1, CSF2RB, STT3A, GNB1, NHLRC2, NCKAP1L, ARPC3, GPHRB, RRAGC, DOCK2, ARNT, ARPC4-TTLL3, QKI, SCD, JAK2, ACTR3, ELOVL1, HGH1, OR4A16, KDM1B, ACTR2, ITGB2, JUNB, LAMTOR3, RIT1, TRAF3IP3, HACD2, CSK, CERS2, ABI1, SFPQ, AMBRA1, RIC8A, ELOVL5, API5, PRKD2, CYFIP1, ARAF, CREBBP, SLC35B4, SUCNR1, FNIP2, PRKCD, PRKCB, ELF4, MS4A8, BIN2
Column: 41467_2022_35604_MOESM9_ESM.xlsx-S6_Comparing_screens-Unnamed_9
Caption: screens in non-mammalian cells or using other substrates (Supplementary Fig. 2 and Supplementary Data **6**)  Supplementary Data 6

Genes (98): PRKCD, RPS6KA3, ARPC4-TTLL3, ACTR5, FNIP2, LAMTOR4, MAP2K1, ACTB, COXFA4L2, RASGRP3, ELOVL1, MAPK1, SAMSN1, CTTNBP2, CNOT11, ACTR3, OSTC, ELF1, RRAGA, RAX, RRAGC, SPPL3, PRKCB, ALK, ARAF, CERS2, FGL1, AHSA1, MAP2K3, CELF2, MESD, MSI1, ABI1, CDC42, ARPC2, REC8, PRKD2, RIT1, ADRM1, SUCNR1, JUNB, SHOC2, MEF2D, TLN1, MAGT1, OR2D3, PHACTR4, WTAP, IGSF9, JAK1, CREBBP, SPCS2, BRK1, PLEK, BRAP, ARPC3, CYFIP1, ZNF699, DOCK2, RAB7A, BCL6, NIFK, WASF2, LAMTOR3, BOD1, YPEL5, CTNND2, RC3H1, HSP90B1, SASH3, KSR1, BIN2, GAB1, PLA2G4E, NHLRC2, FERMT3, ACTR2, CSK, GNAI2, FOXJ3, ITGB2, KRAS, SACK1A, NCKAP1L, FBXO11, ERP44, STT3B, RAF1, AMBRA1, LAMTOR2, ZSWIM8, ICMT, UBLCP1, GSK3B, GABARAPL2, SETD1B, STT3A, ARPC4
Column: 41467_2022_35604_MOESM9_ESM.xlsx-S6_Comparing_screens-Unnamed_10
Caption: screens in non-mammalian cells or using other substrates (Supplementary Fig. 2 and Supplementary Data **6**)  Supplementary Data 6

Genes (93): ARPC4, KRAS, SNX17, WAS, TFAP2A, CCM2, METTL16, EED, ELAVL1, ITGB2, COMMD2, PSMA1, ITGB1, TLN1, FBXW7, CLASRP, ZBTB7A, UBAP2L, MAFB, UCHL5, ARHGAP30, CYFIP1, CITED2, KDM6A, SOS1, CSE1L, RAB5C, BRK1, ITGAM, MESD, DPH2, PTPRO, DEK, ABI1, MEMO1, BHLHE41, SPOP, MLLT1, UBR5, ACTR2, DSTYK, NCSTN, XPO6, SMARCB1, WIPF1, ARPC1B, YTHDF3, PIK3R1, PEDS1, ARPC3, ZKSCAN5, RAB14, FBXO11, CFP, PNRC1, NRAS, UGP2, RABGGTA, TADA2B, DNTTIP1, SURF2, FERMT3, MAP4K4, CRAMP1, MAPK14, HSP90B1, ST3GAL3, FLCN, INTS10, YWHAE, GNB2, WDR26, FRYL, RUNX1, SLC25A26, PREX1, ZMYM4, GRK2, PIK3CB, MATK, OTUD5, CNOT2, ARPC2, RELA, GPR84, NCKAP1L, LRRC25, WASF2, SUZ12, STRIP1, SH3BP2, TMEM237, FXR1
Column: 41467_2022_35604_MOESM9_ESM.xlsx-S6_Comparing_screens-Unnamed_11
Caption: screens in non-mammalian cells or using other substrates (Supplementary Fig. 2 and Supplementary Data **6**)  Supplementary Data 6

Genes (639): COMMD2, GRPEL1, BCL6, APOL4, PDHB, RAB7A, FURIN, WDR81, NPEPPS, DAZAP1, VARS1, RPS23, PRELID1, TREM2, MYO9B, JUNB, SFPQ, SUN1, LRRC25, GABARAPL2, QKI, OR10K1, WAPL, RPL21, GPR84, RIC1, HAUS7, MIDN, CERS2, SUCNR1, PHACTR4, FOXJ3, FEZF2, COQ10B, RNF38, CNOT2, ELF4, CTTNBP2, ST3GAL3, MORF4L2, ZKSCAN5, SRM, CRAMP1, SAMSN1, TVP23C-CDRT4, ELOVL5, AHSA1, ZBTB46, ERP44, ZBTB7A, TMEM98, CYBB, CDKN2C, MEMO1, TRAF2, MYD88, NHLRC2, DDA1, GNB2, NPRL3, TMEM203, KCTD13, REG1A, GIMAP4, GNB1, HSBP1L1, CDC73, CELF2, RASA2, METTL16, GTF3C1, TLE4, DDX28, UBE2D3, NAA15, PPP2R1A, NOC2L, BLTP1, ICE2, AUP1, NFKBIA, FBXO11, ALKBH2, RASGRP3, WDR7, CFP, APEH, API5, UNC50, WDFY3, RC3H1, PEDS1, SMARCB1, CKAP4, KATNBL1, CCDC6, NKD2, PRAMEF6, PSMA1, FERMT3, DYRK1A, CAB39, USP34, TBL1XR1, STT3B, MAPK1, TMEM60, ZNF503, WASF2, STRIP1, SARNP, ACTB, TLN1, WIPF1, NAA38, HACD2, HNRNPK, AHR, AAGAB, SEC61A1, POT1, PHF6, UTP15, UBR5, PTDSS1, SURF2, FNIP2, SUZ12, MEP1A, CCM2, UROD, CHMP6, GDF1, ERG, NGLY1, USP17L2, SERPINB3, DEPDC5, CAPN9, SAMD7, KLF6, FBXW12, LZTR1, ATAD2, PIAS1, TCEANC, MYC, BRD9, GAB1, RREB1, CTSE, GRK2, PREX2, NSMCE1, DSTYK, H2AC12, HOXD13, CEBPA, SOCS5, ZCCHC7, PIK3R5, PIK3R6, VMA22, DENND3, GATB, ITFG2, DNAJB4, SNX24, COX8A, CUL3, KAT6A, BCL11A, HNRNPF, C1GALT1C1, SH3GLB1, FTO, ELMO2, TMEM11, COXFA4L2, TBCB, TP53, TSC22D2, ABI1, ABHD17A, TOPAZ1, H2AC19, WDR36, SULT1C2, MUL1, GFM1, FRG2C, RAB10, CITED2, ITGAM, USF1, TNPO1, AMBRA1, SAP130, BCL2L13, SACK1A, MAFB, KDM1B, NARS2, PGAM1, MAF1, TPRKB, CREBBP, SFTPA1, CCDC88B, GADD45B, FRYL, USP46, CCER1, UBE2L3, MSI1, ZBTB1, PKN1, ACTR3, ANLN, MTA2, SPCS2, SNRK, UBLCP1, U2AF2, PTPN7, WSB1, EIF5B, CD93, RRAGC, TMEM208, KDM2A, KLK14, NF1, MAP3K4, FLI1, NCSTN, HSP90B1, PTPRC, ARNT, PA2G4, PRKCB, RHO, YOD1, LACTB, TRNP1, CDKL1, TRAF3IP3, CHD2, SLC2A12, ITGB2, FIZ1, ISY1, NPRL2, FKBP5, ATAD1, COMMD4, ATP6V0B, GPS2, COXFA4, ARHGAP30, FMO5, PDHA1, ALPK1, LAMTOR3, HRC, PRKCD, CSNK2A2, VPS52, DPH2, SHOC2, IKBIP, APOL2, PDCL, IGSF9, MAB21L3, REC8, RPL28, ST8SIA2, TMEM200A, EHD1, TADA2B, GORASP1, SLC38A2, PCNX1, KSR1, DRC11, GTPBP3, PREX1, ITGB1, FBXW2, SRRD, STIP1, MEF2D, PROCA1, PNRC1, MAP4K4, ACAD8, LDLR, TRAF3, FADD, XPR1, SEC23B, SNRNP25, ACTR5, SH3BP2, TMEM167A, PRKD2, TNFAIP3, BIN2, ADRM1, MLLT1, AFF2, UBE2K, NCOR1, PTPRO, SNX17, KPNA6, ZSWIM8, USE1, HSD17B12, RABGGTA, TDRD3, MAPK14, PITRM1, PRPH2, MCM3, ELF1, ELAVL3, RARRES2, RFC3, SPTY2D1, ARPC4-TTLL3, NSMCE2, PIK3R1, SPTLC1, CDC50A, ATP1B3, AIP, LCE1F, CSK, DCLRE1A, FCRL1, MYBPC2, SPPL3, COX20, TCP1, WDR62, LBX1, BRAP, RNF187, CAND1, SPRED2, IRF8, CCNH, ZGLP1, SHLD1, RNF133, TFEB, TM2D3, PACS2, FAM90A1, CCDC9B, ARPC1B, ODAD2, JUN, CDK9, JAK1, OR4A16, TFAP2A, CASP9, RPRD2, LARP4, EHD3, ZMYND8, RAB13, RAX2, ITIH1, KIDINS220, RAB14, SPAM1, EWSR1, ARPC3, ELOVL1, TLE3, E2F8, TMEM237, PPP1CC, APBB3, LAMTOR4, ZC3HC1, ARPC2, CEBPB, LRRC8A, MRPL18, NPY4R, ZMYM4, RAD51AP1, SGMS1, ECHDC3, HSPA13, JKAMP, NEDD8, OR1S1, CSE1L, ICMT, ARAF, MESD, RRAGA, SLC35B4, LLPH, CHIC2, ZFAND4, CARM1, ARPC5, HGH1, SLC25A26, OTUD5, SZT2, SPOP, PYURF, TAS2R16, CHMP5, ALK, PIK3CB, RAB5C, CEBPE, TIMMDC1, KPTN, UBAP2L, PAOX, CSTF3, TIMM17A, RAF1, KLF16, SKA1, FXR1, SERBP1, PPP2R2A, KAT7, BOD1, SASH3, BRD7, RTL8A, CNOT11, YWHAE, CHMP3, SCD, DNTTIP1, H1-4, PPP6R1, ANAPC2, VPS54, SPTSSA, DHTKD1, HAVCR2, GSK3B, BRK1, FIS1, ARF4, H2BC11, PRL, TECPR2, COX6B1, DAXX, MAGT1, TECR, MS4A8, ACKR4, OSTC, LYG2, JMJD6, APOL3, NIP7, YTHDF3, ELAVL1, STK11, TENT4B, VPS11, SBDS, ZNF22, CTR9, TOR1B, SF3B1, OPA3, CCNF, STT3A, PDCD1, APOL1, APRT, AK2, AKT2, SERP1, U2AF1, OR2D3, TCERG1, OTUB1, JAK2, CSF2RA, MDN1, THAP3, TIMM13, MAP2K3, TRIM48, ZFX, NIFK, CEACAM4, ABCE1, WTAP, PPIAL4D, SYS1, TBC1D10B, LCMT1, EED, RAX, NUDCD2, PALM2AKAP2, SRRT, ARF1, RBM4B, POMT2, TM2D1, FGL1, MAP2K1, NPY4R2, CTNND2, KATNA1, INTS10, DEK, XPO6, CSF2RB, TMEM220, GOLGA8S, RIC8A, RUNX1, PKN3, CYFIP1, SF3B2, VPS33A, BHLHE41, PEPD, RPS6KA3, TAS1R1, YPEL5, RPSA, HNRNPA2B1, BASP1, PRKRA, NFE2L2, RSRC2, UGP2, RAB1A, ARL4A, HECTD1, EZH1, ARPC4, BRD2, WAS, ARF6, CDC42, CSTF2, DUS3L, ZNG1F, WNK1, MATK, DOCK2, SETD1B, PAXBP1, AKT1, TUSC1, ABHD14B, WDR26, TRAPPC2L, STEAP3, GFI1, ACTR2, PLEK, NCKAP1L, RPS6KA1, GJA3, COPS9, PLA2G4E, FLCN, GRIN2D, GSTT2B, ZFR, CYS1, ATP23, MTHFD1, SOS1, BSG, UCHL5, VPS4B, KDM6A, NAPG, CLASRP, UBE2A, TRIM41, ARGLU1, MOBP, CDK11A, RIT1, SLC25A51, TM2D2, MGAT1, TDO2, GAPDH, KIF11, RAC1, SND1, TRAF6, FERMT2, UBL5, KRAS, LENEP, ANAPC10, ARFRP1, NRAS, ZNF699, STUB1, GNAI2, STAM, ABT1, WDR3, DNAH5, RELA, KCTD5, DOT1L, GPHRB, MRPS18A, FBXW7, CBLC, THRAP3, FJX1, PPME1, MTMR9, MTDH, MAFA, MRPL2, LAMTOR2
Column: 41467_2022_35604_MOESM9_ESM.xlsx-S6_Comparing_screens-Unnamed_15
Caption: screens in non-mammalian cells or using other substrates (Supplementary Fig. 2 and Supplementary Data **6**)  Supplementary Data 6

Paper: PMC9789999
